Gene lists read by software from the paper's tables and supplementary files (Rummagene). Names were converted to human gene symbols, whatever the organism studied; row order is not kept.

Genes (7): ALS2, CHMP2B, FIG4, SETX, SOD1, TARDBP, VAPB
Column: v1.xml-Table_1-Gene

Paper: PMC3062507
